Paper: PMC3259120
Gene lists read by software from the paper's tables and supplementary files (Rummagene). Names were converted to human gene symbols, whatever the organism studied; row order is not kept.

Column: 1742-2094-8-187.nxml--Gene
Genes (10): CXCL1, IFIT1, IFNB1, IL10, IL10RA, IL1A, IL1RN, IL27, IRF7, SOCS1
